Paper: PMC7566066
Gene lists read by software from the paper's tables and supplementary files (Rummagene). Names were converted to human gene symbols, whatever the organism studied; row order is not kept.

Column: 40104_2020_Article_508.nxml--Gene
Caption: PCR reaction was performed in a volume of 10 μL containing 5 μL of **2**  Sequences of primers used for quantitative real-time PCRCASP3CASP8IgAIgGIgMMUC2OCLDTJP1CLDN1IL18Il-2IFN-yATP1A1B0ATGLUT2SIHMBSYWHAZ
Genes (11): ATP1A1, SI, CASP8, YWHAZ, IL18, CASP3, CLDN1, SLC2A2, TJP1, MUC2, HMBS
